Paper: PMC5765157
Source: Rummagene, which extracts columns of genes from supplementary tables. Genes are given as human symbols even where the study used another organism, and not in the table's order.

Column: 41525_2017_40_MOESM2_ESM.xlsx-ST2-Unnamed_18
Caption: elevated conservation and cancer specificity, we used a set of 3.4 M SNVs and 2**1**  Supplementary Tables
Genes (117): ADAMTS17, ADCY2, ADGRL3, ALB, ANKRD50, ASTN2, BACH2, BCL2, BCL6, BCL7A, BIRC3, BRINP3, C10orf90, CA10, CALCOCO1, CBFB, CDH10, CDH6, CHD6, CIITA, COL11A1, CREBBP, CSMD1, CSMD3, CTNND2, CXADR, CXCR4, DAB1, DDX3X, DMD, DOK6, DSP, DTX1, ERBB4, EYA1, FAM117B, FAM78B, FAT3, FBXO11, FBXW7, FERD3L, FLRT2, FLT3, FOXP2, FSHR, FSTL5, GABRA1, GATA3, GFRA1, GNAI1, GRM1, H1-4, HDAC9, HMCN1, ID3, IRAG2, KCNN2, KMT2E, KRAS, LAMA2, LPAR3, LRFN5, LRRN3, MAGEC1, MAN2A1, MAP3K13, MAPRE3, MEF2C, MKRN1, MROH1, MYC, MYT1L, NEUROG2, NOS1, NOX4, NPAS3, NRXN1, OR4C3, OTOP1, PAX5, PAX6, PCDH10, PCF11, PDZRN3, PDZRN4, PHF21A, PIK3CA, PRKG1, RBFOX1, RGS18, RHOA, RHOH, RNASE11, RS1, RYR2, SACK1B, SEMA3A, SGK1, SLITRK2, SMARCA4, SOX11, ST6GAL1, TCL1A, TDRD5, TERT, TMEM116, TMEM132C, TMSB4X, TOX3, TP53, TRPS1, VN1R4, WLS, XIRP2, ZFHX4, ZFP36L1, ZFPM2

Column: 41525_2017_40_MOESM2_ESM.xlsx-ST2-Unnamed_19
Caption: elevated conservation and cancer specificity, we used a set of 3.4 M SNVs and 2**1**  Supplementary Tables
Genes (162): ADAMTS17, ADCY2, ADGRL3, ALB, ANKRD50, ARRDC3, ASTN2, BACH2, BCL2, BCL6, BCL7A, BIRC3, BMP2, BRINP3, C10orf90, CA10, CALCOCO1, CBFB, CBLB, CDH10, CDH6, CDH8, CDH9, CHD6, CHMP2B, CIITA, COL11A1, COXFA4, CREBBP, CSMD1, CSMD3, CTNNA2, CTNND2, CXADR, CXCR4, DAB1, DDX3X, DMD, DOK6, DSP, DTX1, DUSP10, ERBB4, EYA1, FAM117B, FAM78B, FAR2, FAT3, FBXO11, FBXW7, FERD3L, FLRT2, FLT3, FOXP2, FSHR, FSTL5, GABRA1, GATA3, GFRA1, GJA1, GNAI1, GOLGA4, GPC5, GRHPR, GRIK2, GRM1, H1-4, HAO1, HDAC9, HMCN1, ID3, IRAG2, IRX2, KCNB2, KCNN2, KLF5, KMT2E, KNG1, KRAS, LAMA2, LMCD1, LPAR3, LRFN5, LRRN3, MAGEC1, MAN2A1, MAP3K13, MAPRE3, MEF2C, MEGF11, MKRN1, MROH1, MTX2, MYC, MYT1L, NBPF15, NEUROG2, NOS1, NOS1AP, NOS2, NOX4, NPAS3, NRXN1, OR4C3, OTOP1, PABPC4L, PAX5, PAX6, PCDH10, PCF11, PDZRN3, PDZRN4, PFKP, PHF21A, PIK3CA, POPDC3, PRKG1, RBFOX1, RGS18, RHOA, RHOH, RNASE11, RS1, RYR2, SACK1B, SEMA3A, SGK1, SLC25A30, SLC27A3, SLITRK2, SMARCA4, SOX11, SPATS1, ST6GAL1, TCF4, TCL1A, TDRD5, TENM3, TERT, TMEM116, TMEM121, TMEM132C, TMSB4X, TNR, TOX3, TP53, TPRG1, TRDN, TRPS1, TSPOAP1, TWIST2, USP25, VN1R4, WLS, XIRP2, XPNPEP1, ZEB2, ZFHX4, ZFP36L1, ZFPM2, ZNF536, ZNF716

Column: 41525_2017_40_MOESM2_ESM.xlsx-ST2-Unnamed_25
Caption: elevated conservation and cancer specificity, we used a set of 3.4 M SNVs and 2**1**  Supplementary Tables
Genes (43): BCLAF1, BRF1, CTCF, E2F1, E2F6, EGR1, EP300, ESR1, FOXA1, FOXA2, GABPA, GATA2, GTF2F1, HDAC2, HSF1, IRF4, JUND, KAT2A, MAFK, MAX, MEF2A, MEF2C, MYC, NFKB1, PAX5, PBX3, POU5F1, RAD21, REST, SIN3A, SMC3, SPI1, SRF, STAT1, STAT3, TBP, TCF4, TRIM28, USF2, YY1, ZBTB33, ZBTB7A, ZNF143

Column: 41525_2017_40_MOESM2_ESM.xlsx-ST6-Supplementary_Table_6_GREAT_functional_enrichment_tests_for_significantly_mutated_TFBS_sets
Caption: elevated conservation and cancer specificity, we used a set of 3.4 M SNVs and 2**1**  Supplementary Tables
Genes (7): CTCF, JUND, MYC, POU2F2, RAD21, SMC3, STAT3

Column: 41525_2017_40_MOESM2_ESM.xlsx-ST12-Unnamed_1
Caption: elevated conservation and cancer specificity, we used a set of 3.4 M SNVs and 2**1**  Supplementary Tables
Genes (46): ADGRL3, BCL2, BRINP3, CBFB, CDH10, CDH6, COL11A1, CREBBP, CSMD1, CSMD3, CTNND2, CXADR, DDX3X, ERBB4, FAT3, FBXO11, FBXW7, FLRT2, FLT3, GRM1, H1-4, HMCN1, ID3, KMT2E, KRAS, LAMA2, LRFN5, MAP3K13, MYC, NRXN1, OTOP1, PDZRN3, PIK3CA, RHOA, RYR2, SACK1B, SLITRK2, SMARCA4, SOX11, TMEM132C, TP53, TRPS1, VN1R4, XIRP2, ZFHX4, ZFPM2

Column: 41525_2017_40_MOESM2_ESM.xlsx-ST13-Unnamed_2
Caption: elevated conservation and cancer specificity, we used a set of 3.4 M SNVs and 2**1**  Supplementary Tables
Genes (19): ALB, BCL2, CA10, CXCR4, DAB1, DMD, EYA1, GATA3, HDAC9, MAGEC1, MYC, PCDH10, PDZRN4, RBFOX1, SGK1, TDRD5, TMSB4X, TP53, WLS

Column: 41525_2017_40_MOESM2_ESM.xlsx-ST13-Unnamed_3
Caption: elevated conservation and cancer specificity, we used a set of 3.4 M SNVs and 2**1**  Supplementary Tables
Genes (21): ALB, BCL2, CA10, CXCR4, DAB1, DMD, EYA1, GATA3, GPC5, HDAC9, MAGEC1, MYC, NOS2, PCDH10, PDZRN4, RBFOX1, SGK1, TDRD5, TMSB4X, TP53, WLS
